Gene lists read by software from the paper's tables and supplementary files (Rummagene). Names were converted to human gene symbols, whatever the organism studied; row order is not kept.

Genes (8): CALML5, CLDN4, CXADR, ID4, KLK5, KRT81, NDST4, TSPAN8
Column: main.nxml-Table_3-ENS_Id; main.nxml-Table_3-Gene_Symbol

Paper: PMC11648904
